Paper: PMC6336802
Gene lists read by software from the paper's tables and supplementary files (Rummagene). Names were converted to human gene symbols, whatever the organism studied; row order is not kept.

Column: 41398_2018_366_MOESM2_ESM.xlsx-Suppl_Table_1-Supplementary_Table_1
Caption: in the OPTiMiSE clinical trial. Out of the 446 patients in the intention-to-treat sample, 37**1**  Supplementary Table 1
Genes (29): VEGFA, IL4, IL2, IL18, IL10, CXCL11, CRP, IL6, TNF, CCL11, CCL17, CCL20, IL27, IL15, CCL19, IL5, CX3CL1, CCL3, CCL22, CCL2, CCL26, IL7, CXCL12, CXCL10, CCL4, IL13, CCL27, IL17A, CCL13

Column: 41398_2018_Article_366.nxml--Biomarker
Caption: younger were all associated with increased odds of being non-remitters in C1A patients (Table **4**)  Clinical and biological variables associated with non-remission in C1A patientsProportion of selectionSex (being male)AgeBMIWaist circumferenceRecreational drug useSeropositivity to HSV-1Seropositivity to CMVSeropositivity to ToxoplasmaCCL2CCL3CCL4CCL11CCL13CCL17CCL19CCL20CCL22CCL26CCL27CX3CL1CXCL10CXCL11CXCL12IL-6IL-7IL-8IL-10IL-12p40IL-13IL-15IL-16IL-17IL-18IL-21IL-23IL-27IFN-γTNF-αTNF-βVEGFsICAM-1sVCAM-1CRPSAA
Genes (24): CCL11, CCL17, IL17A, CXCL12, CCL27, IL27, CX3CL1, IL7, CCL2, CCL4, CCL26, CCL22, CXCL11, VEGFA, CCL13, CXCL10, IL10, IL15, CRP, CCL20, CCL3, IL18, CCL19, IL6

Column: 41398_2018_Article_366.nxml--Variable
Genes (25): CCL27, CXCL10, CCL20, CXCL12, CRP, IL7, IL6, CCL2, IL18, IL27, CCL3, IL15, IL13, CCL4, CXCL11, CX3CL1, IL10, CCL19, VEGFA, CCL11, CCL17, CCL13, CCL22, IL17A, CCL26
